Paper: PMC7050488
Gene lists read by software from the paper's tables and supplementary files (Rummagene). Names were converted to human gene symbols, whatever the organism studied; row order is not kept.

Column: supp_gad.332270.119_Supplemental_TableS1.xlsx-Sheet1-Unnamed_0
Caption: Supplemental Material
Genes (594): PLA2G6 HPS1 CDK5RAP3 NABP1 PGPEP1 NOL8 WIPI2 PITPNB PIGG SYNE3 INCENP TPD52L2 STRADA ZBTB8A SREBF1 ANKRD13D ITPR1 SCLY PIGO AAMDC LUC7L3 DALRD3 ACAP3 SCRN2 TMEM184C CDR2 ARRB2 EMC9 PRC1 POLM OPA1 PIN1 INTS3 APBB3 CD46 SMARCD3 USP30 ZNF713 PNKP MPI ZNF362 RAB44 BOLA3 TPM2 FASTK NPRL2 DLG4 ODF2L PCED1A LTB4R APOL1 MX1 STRN4 ARRB1 PPIL3 SPNS3 IKBIP ZMYND8 UPF3A RIMKLB POU2F1 LONRF1 HEATR5A ZFTRAF1 HUWE1 SLC30A5 RCC1 CWF19L1 TEC EMID1 ALDH3B1 CA2 ABHD18 MKS1 CENPO HNRNPUL1 MACF1 KLHDC4 RMDN1 MAN2B1 PAM KIF2A SDCCAG8 CXorf38 SLC25A16 SCYL1 FRMD8 MAPKAPK2 THUMPD2 ENTPD6 ANO10 COQ4 MAPK7 ARMC8 DVL1 MARK2 SH2D3C CLNS1A TMEM129 ENTPD4 STAB1 LIG1 GK5 MLYCD REPS1 TNRC18 PEX19 SLC25A29 EED THOC2 MCRIP2 TAPBPL FOXM1 CRYZ MYB C21orf58 ZBTB48 NAGK FGD2 MON2 IP6K2 NSUN5 NDUFAF7 ARHGAP23 CYP2R1 BIRC6 EZH2 FES MED4 SCO1 ATP9B ATXN2 PHYKPL SIRT5 TGFBR1 USF1 MRPL33 PSMG4 AARSD1 RPL29 RCOR3 BMP1 PDE6B ZKSCAN8 GTF3C5 MFF SERPINB8 PTGES3L-AARSD1 BAHCC1 ST3GAL5 LLGL1 SPIDR NUP58 MYNN LGALS8 UBA7 CFAP119 NPRL3 ALDH16A1 BCS1L BRD9 UBR1 DHX30 RAD51 ABCD4 EFCAB14 MYO15B SLFN11 PRPF18 ABHD17A SLC38A2 ZZEF1 IL4R FBL BACC1 KSR1 NR4A1 ABI1 SCAP GALNT7 SRRM2 ROGDI XPO7 CDC27 TRIM66 NLRX1 THTPA JUP CES2 ABTB1 AIDA CCDC57 PARP6 WDR54 MORC2 SCLT1 LPAR2 D2HGDH SLC66A3 RIT1 MGA PPP4R1 CTSB ZNF276 YIPF2 CARS1 RUFY1 ANXA11 DYRK1B XAF1 SEC24B UBA52 PVR MTURN DNAJB12 SLC9B2 SRSF2 B3GALNT2 DUS4L IRF3 RUVBL2 KMT2A KAT6B NLRP1 MMS22L FLAD1 STX10 CMPK1 SRRD RHNO1 DNAJC19 FOXRED1 ARFRP1 ZNF678 ZNF266 FAM3A IVNS1ABP DNASE1L1 NSD1 NDE1 EFHC1 UBXN11 MLST8 ZNF618 FYN ZFP90 SLC4A2 SEC31B SEC63 SYTL1 HMGB1 SETDB2 DIAPH1 PPHLN1 GCAT PHKG2 DROSHA POU2F2 MYO18A SNX14 SNRPN DMTF1 RNF121 FKBP11 PIGQ SLC22A5 WSB1 PAM16 OGT ARRDC1 PRDM8 TSTD1 HINFP PGGHG AP4M1 GTF3C1 DUS3L LARP1 RNF126 RPS6KB2 TRMT2B METTL17 CHFR ADNP DNM1 MTMR14 NFKBID EPB41L2 RHOT2 FBXO22 LLGL2 ABHD14B CERCAM RAPGEF1 NFS1 PTCD3 PWWP2A EAF2 PIGN GPATCH8 ACCS MTRF1L ALG13 TMEM53 MKNK1 CHTOP CCM2 ABCA7 PPIP5K2 AGER TBC1D7 WDR73 FNIP1 ATG5 HPS5 DNM1L CRAT ATM IFI27L1 PNISR CHD6 POLR3E TRPV2 SRPK2 DCAF17 TARBP1 REC8 MIGA1 PHKA2 MYO5A LST1 KIAA0319L PHF3 TFEC KIZ AUP1 TRMT2A PPP2R3C SLC38A6 MINDY1 DPH1 RGS19 EHMT2 UBA1 TMEM161B C5orf22 TNFRSF14 ANKRD17 CALM2 STK36 DCAKD BRD8 GLYR1 CC2D1B SLC17A9 LRSAM1 TBCE EHMT1 ZNF687 DDIT3 HDAC10 FAM168A CCDC14 ATP6V0A1 FAM219B ANKMY1 FIP1L1 ATP5MF MIA2 ZNF333 MAPK8IP3 RBIS HNRNPH1 CCDC92 MRRF DCAF11 IRAK4 SYNGR1 DBNL RNF123 TMEM106A DNAJC5 UGGT1 ZXDC ACAD11 TSPAN32 GNL2 UBXN8 CLK4 ZNF195 YIPF4 TMEM179B MPPE1 ZNF84 PRPF3 ATF7IP2 GNAS TMEM222 PIP5K1C DCAF6 MEGF6 RPS24 CLASP1 TPCN2 SEC22C NDUFAF6 HNRNPM SKIC2 ARFIP2 HNRNPU HACL2 ZFYVE16 MTO1 CDK10 PPIA FCGR2A HLA-DQB1 IKBKB CENPX KIF21B ZNF335 PTPRE TMEM218 OGFOD3 DHRS4L2 HGF DGUOK HYCC2 METTL23 CLK3 PRR3 DENND4C TMEM141 MSL3 GATC CIT LILRA2 TMEM161A RFC1 DCUN1D2 DDI2 GGCT MAP4K1 ZNF76 CCDC88B NT5C SLC25A19 PRRC2B GALT OSBPL9 THOC6 DLG1 CLN3 VPS8 CHD3 MAN2C1 CHD8 OSBPL3 GKAP1 VPS4B CTNND1 ABI2 TSEN2 HMGXB4 MARK3 SNX20 HEXA MXD3 MROH6 PPP1R10 MOGS GPBP1L1 CHD9 ADAM28 GPATCH4 POMT1 WDR19 TSEN54 NSD2 ARHGEF7 CCDC142 PCK2 OXR1 ADPGK ARRDC2 MITD1 AKAP8 RAPGEF2 FOXN3 WDR45 SETD5 LARP4 C6orf89 UNC45A PHC1 PPAN ITPRID2 PRMT2 PPRC1 CUL9 CEP57 YDJC MRPS6 ULK3 TTLL3 TYMP GRAMD1A CDK11A NR4A2 KIDINS220 NPEPPS HCFC1R1 TUT4 FAM193B DCLRE1C CEP89 CRELD1 GCDH OSGEP CRYZL1 SLC2A4RG TTC9C NOD1 LRRC27 PIP4P1 PIK3C3 EGFL7 MELK CASP8 CDCA7 RALGDS NADSYN1 PKD1 GMPR2 ADCK5 BABAM1 ZNF135 ZFAND5 MTERF4 CYLD RAB6A KIF27 ATAT1 TOP3B DPH3 NRDE2 KANSL2 PCNT DMAC2 AP1G2 TUBE1 FBRSL1 P2RX4 ANKRD36 DPAGT1 ARL16 TMEM150A DUS2 DENND3 OCEL1 C1orf159 EHBP1 MAML1 MAP4K2 DOK3 BSDC1 CSNK1G3 DXO TRIM11 IL17RC UFD1 SPTAN1 WNK1 PMPCB EML2 TCTA TEX30 TIA1 ACAD10 VILL SH3BP2 CCDC61 PDE3B POC1A ARHGEF40 FAM149B1 TTLL1 USP37 TNK2 USP21 CNOT10 TMEM234 RSRC2 NBEAL2
